Paper: PMC12331619
Gene lists read by software from the paper's tables and supplementary files (Rummagene). Names were converted to human gene symbols, whatever the organism studied; row order is not kept.

Column: DataSheet1.docx-1-Gene
Genes (7): C8A, CD19, MEFV, MRTFA, PLCG2, SLC7A7, TCF3
